Paper: PMC7196813
Gene lists read by software from the paper's tables and supplementary files (Rummagene). Names were converted to human gene symbols, whatever the organism studied; row order is not kept.

Column: pnas.2000278117.sd01.xlsx-Supplementary_Table_3-Unnamed_7
Genes (1716): WDR25 MPHOSPH10 GNPTG CFHR2 PRDM10 MPPE1 ANTXR1 SEMA6B ATP6V1H PBX2 CDHR1 KNG1 S100A13 PEX11G NXF1 DHRS3 ZDHHC5 CDK5R1 AP5Z1 MKNK1 OTUD7A PNRC2 INTS11 KCNJ8 RABL3 PKMYT1 PAG1 UTP20 CREB3L1 PPP3CA SASS6 SLC24A2 PAK5 GPHB5 MTFMT COMMD5 KIF5B NME6 SLC6A11 RSPH9 PTGS1 CLPP GREM1 PDSS2 SNRPF IRF5 SLC35D1 STT3B PHYHIP SELENOK RNF151 NTN1 SH3PXD2A TSPAN1 SRSF9 THOC3 SEC24C PFN2 EHHADH FOXR2 TCTA DDHD1 CRPPA TPPP SLC12A6 CCDC134 CBX5 ASPHD2 FIBCD1 TTLL4 BCL11A MARCKS EIF5B FAM13B CNOT3 FAM20C EGR1 METTL16 TM9SF2 MYORG FAM53A OPA3 KPNA3 NR4A2 DTX2 SLC12A4 SRCIN1 SDR39U1 PID1 MC1R LRRC40 DAZAP1 ICA1 NMI WDSUB1 PRKG1 HEBP2 AMD1 LRRC8C NTN4 PACC1 FAM78B CHORDC1 H2AZ1 PRKAA2 NUDT15 FRG1 ENDOG KCTD16 TCIRG1 CMPK2 ZDHHC16 ARPC5 RUMY1 RYR2 PCDH18 GRSF1 NDUFC2 NUP43 LHFPL3 COXFA4 DEXI SVOPL VSNL1 DDX3X ODF2 DYNC2I2 TBCEL CSDC2 RASSF5 XKR6 RDH8 CYP7B1 AP1S3 PTBP1 TKT CIMAP1B TRPC6 LMOD1 FGFR2 CCNL1 ARF5 ALDH8A1 MAP3K4 CNR1 MASTL ANKRD10 SENP1 ORMDL2 PKM UBAP2 FMR1 RDH10 PPIP5K2 DCUN1D4 RAB33B P4HA1 UBA1 ENY2 GPC1 TRIP12 AHSA1 PLEC TPD52L2 ASAP2 RGL1 COX8A H1-5 IL22RA2 ARID1A PHTF2 PIDD1 FRK DNAJA1 OCIAD2 RNF145 ENTPD4 GTF2F1 STRBP HARBI1 TRNAU1AP SOCS1 RHAG STK4 PDCD4 FNDC9 CD63 STAG2 SACS FAM151B NUPR1 GPSM1 IK HSPA13 ERCC3 EEF2 SNAPC2 MTG1 ABI2 CTHRC1 SIX3 SOX17 DNM1 PPP1R14A SELENOO UVRAG TDRD3 RSRC2 LYSMD4 SIRT3 KLHL10 SMAD4 DAPK3 ZBTB25 PLD1 FOXN4 ZMAT3 DSE S1PR2 ERP27 LCN15 ABHD5 NPR1 ALDH1L1 ACOT11 SRFBP1 MSANTD4 ECD ISYNA1 NACA NOM1 GLT1D1 CFB BRPF3 PURB AK4 PAQR6 PCDH11X GNG3 TRIB3 EVC NCBP2 TSFM TRPM4 MINPP1 ALPL EDC3 RPL14 MID1IP1 BCL9 NHLRC1 HES1 CRACR2A MMADHC APOBEC2 SORCS2 SERPINF2 ARMC6 ADAM19 RALYL DDR2 LENG1 TLE2 PALM2AKAP2 MRPL23 REP15 PTS RBM26 HPCAL1 CLIC2 RNF38 FOS SBDS HK2 CACNA1I TBCE TMEM236 RFX7 FAHD2A PLIN3 PFKFB2 RIMBP2 EDNRB G6PC3 CAST RSPH1 AIRE ARHGAP10 LNX1 CTPS1 SLC9A1 EIF4ENIF1 GTPBP1 RAD9A LRIT1 NR2C2 LGALS1 SOCS2 KLHDC7A TMEM60 ATMIN CORO6 DPYSL2 MANF H2AX PREB KCTD7 DDB1 C8B AIFM1 SHISA9 TCF25 RFX4 TBXAS1 TENT5C ESYT2 EPHB1 TYSND1 NYX MARVELD2 GMEB1 PSME1 ARPC2 SLC16A1 RNMT CHRNA3 HNRNPC NKX6-2 EYA2 UNC119B LANCL1 EGR4 GTF3A RNF123 NR1D2 MND1 SRRD UGT8 EIF4E3 GALR2 YKT6 YARS2 TMEM168 P4HTM RHBDD3 PPM1H ASRGL1 SLC7A11 GATM CTNNBL1 CCDC120 GAMT HES6 KIF5C SPARCL1 CPSF3 CES3 OLFM2 LDLR WDR31 RBM33 PARP11 TTLL12 JAGN1 SLC22A7 LRTM2 OPRL1 NFYC URB1 RPL35A SART1 COX18 CLDN6 MUS81 RFX1 NECAP2 TOMM40L NR2C2AP RCAN1 EHBP1 MAP7D2 NDUFA2 SPAST LZTFL1 CEP55 CLINT1 TFB1M INO80C SYT7 STOX1 LSS FANCC FMN2 ATG7 PPFIBP2 DNAJB12 ZFAND2B ICE1 PRKACA MIX23 LONP2 ZNF410 MIDN DCUN1D3 STARD3NL DHX58 INSYN2A PGAP3 LCTL GLOD4 ODC1 ADRB1 PCOLCE YIPF1 LEAP2 ERCC2 CARS2 TMEM120B SLC4A10 POLD1 RPL7L1 PYM1 MORN4 TTLL5 UBLCP1 SLC5A5 HELT PRKN GNL3 SALL3 CADM2 FUBP3 RASSF2 DTWD2 RAB8A FAM168A CRYAB MOGS ENPP7 SPRYD3 RBM5 FGD1 RTN1 TECPR1 EPC1 RAB19 ALG14 PSAP RD3 NOC4L NCOA6 ATRIP POLR2L MAPK14 SLC25A28 DBN1 ANKRD16 ST6GALNAC3 GAS2 BTN1A1 KCNJ12 GFPT2 DLST GOLPH3 LIM2 RGS3 NSD3 NEUROD6 AS3MT CHRNE CREB1 AGA MRRF SPAG1 M6PR GPR37 DNAJC8 CYTH1 TLCD1 ATG16L2 RNASEH2A COX11 NAPEPLD AGTRAP ZCRB1 MAP9 LTV1 FBXW8 ACAA2 DPAGT1 DPM2 DHX38 NBEA ZEB2 MYOC HPD SMCR8 SLC4A7 NCOA7 HORMAD1 COG6 GATA2 TESC PARP2 PHF13 RNGTT GNAQ FECH HNRNPR AGGF1 EIF2D LINGO2 MTHFD1 CST3 TMEM121 ZNF142 ERC2 AHI1 CSRNP2 PHB2 GDI1 SYT10 ACAN LRIG3 QKI ABCA1 LNPK ALAS1 KIF3A DIS3L2 IFT52 CRABP2 AP1M2 SHANK2 AARS1 NEXN LRBA OGG1 PDLIM1 BCL6 GALNS EVI5 FLVCR2 HIGD1A TSPOAP1 NMT1 MPP3 MME HSPD1 PFDN4 KIF2A USP48 ATP6V0A2 CNGA3 DDX17 SLAIN2 HNRNPLL MTX2 NEMP1 MBIP CLDN20 ERLIN2 DLD ECE1 ATXN7L2 ATP8B1 RBMX2 GOLGA7 ODAD2 CCDC148 UBALD1 CORO1C SMO GUK1 LSM1 TIMM50 GDF5 NQO1 MED29 PORCN ACTG1 PKDCC SLC48A1 GK5 EIF3G CYTL1 KDELR3 ALDH3B1 SMARCC2 GEMIN4 EEF2KMT RHBDL2 PPID CBY1 INPP5E IRX3 SELENOS RABIF G6PD TWIST2 ASMTL ANKEF1 ZNF850 CHPF ACP7 TMEM237 CHMP4B ALDH7A1 FKBP1B LRRC61 MEGF10 ZIC5 SPATS2 WBP4 GLIS2 LAPTM4A SLC31A2 TPBG JARID2 TMEM132C ISCU CUX1 SEC14L2 PIGQ E2F4 GLB1L3 MYO5C SLC22A6 CACNG7 BRF2 MAK16 SLC19A1 ST8SIA3 VPS36 GIT2 SSB KHDRBS1 STT3A DNAJC17 NELFCD WDR82 TMEM229A NKX3-1 ANKRD46 ARB2A S100Z CCPG1 KAT7 ALDH18A1 MRPL38 GTF2B SMPD3 KCNA2 AMIGO3 NDE1 ASPG TNFSF13B CTSD OTP RAB31 RTEL1 GJB1 C1QBP DAPK2 PABPC1 GPN1 RNF44 CDK19 GNL1 PER3 EIF4A1 CDKN1C SAMD5 MET PROC AUTS2 XPR1 TONSL PAMR1 RFXAP ACSL1 MAPKAPK3 LRRC18 RAB6A AIF1 GPR141 NUDT14 SNX6 RBM25 MYLK TTC32 XKR4 TSEN54 MAF ASPH APEX2 LGALSL HYOU1 DVL3 SEC61G CISD2 CACNG8 ACOT13 ZEB1 TRIP13 ATP6V0E2 B4GALT3 MTCL1 PLBD2 IGFALS PCYT1B TMEM53 TOLLIP EPHB3 IER2 RNASEH2B RRM1 RRAD PBRM1 SLC10A7 MTFP1 FYB1 FSCN1 REXO1 RAMAC GCGR ATP23 SLC37A4 TRUB2 NPAS4 GTF2F2 H3-3A PCK2 EFCC1 SLC75A1 CDK2AP2 ABCB8 RAB6B RDH13 SSR2 PER1 TSPAN15 PXMP2 ADRB2 SMARCB1 DPH6 NF2 PRPF31 CDCA8 ZNHIT3 SLA NEFL PPIG CCDC30 RNF141 BICD1 TAX1BP1 SDHA PPAN HMGB1 QRSL1 NME8 SLC25A47 LSM11 TTPAL LRRN2 GJA1 TMEM214 THOP1 NAPRT ASTE1 PMPCB DGKE LARS2 FGB SLC25A34 SRA1 CHL1 TBC1D5 SLC17A5 RAP1GAP2 ESM1 NMBR NFS1 HTRA1 STXBP2 SYNCRIP FKBP9 PRPF3 ADCY2 DRG1 KIF11 COLGALT1 CRYBB3 MOCS1 PCGF5 NLRC3 YWHAB RCL1 CRY1 SETDB1 STARD10 DKK3 GAA ZNF292 PDCD2L CYB561D2 PRELID3B MYO9B SPNS1 P3H2 TBC1D31 UQCR11 ARFGAP3 MRS2 RAB11A TSPAN11 TXLNG ACAT1 SLAIN1 URM1 DNAJB9 RPP21 UNC119 MPND LIG3 PACSIN1 DNAH5 SNIP1 HSF1 LRRCC1 SPIN1 SLC16A7 SLC25A14 WNK1 SVIL SMARCA4 HNRNPL CALCOCO2 DMRTA2 TRMT1 PKN1 ACSL4 CSGALNACT1 PHC1 CREM ASIC2 DESI1 NCAPD2 NRXN2 TPPP3 RFTN1 CDC26 TRMU HAT1 IL1RAPL1 IL10RB GLRB PPP1R10 TRMT5 SLC35B4 FAHD1 CREBL2 FBXO7 GRIA2 GON4L NAP1L1 CHMP1A AGK ING3 UBASH3B STING1 SLC15A4 MLH3 CSRP1 BMP1 ERO1B GCSH ZC3H15 LNX2 WT1 LSM14B ZFYVE21 INSM1 BCS1L CDK17 PLIN2 PDZD7 POLA2 BCL9L STK11IP INHBB TCF20 MRPL58 RAF1 FMOD SRP72 NEMF KCND3 NASP PDZD11 SMIM11 ARL6IP5 CENPK DYNLRB1 ZNF706 THOC2 DDAH1 SPSB1 UNC5D VEGFA ACY3 PTTG1IP LIX1 NPC1L1 SLC35G1 SSTR5 GLTP IFNAR1 ARHGAP24 VGLL4 CDC40 METTL8 PHACTR4 ABHD6 NBL1 CHTF8 ADK DPP3 RPN1 FRZB CHAC1 ATP5MF RGS4 GAL3ST1 CPE WFDC2 ASCC2 KDM6B OTULIN MICAL3 SDAD1 TRA2B THAP4 PLEKHM2 PIEZO1 ZSWIM6 NRIP3 TXNL1 TXNL4A DCTN6 UXT KPNA2 HNRNPH2 CC2D1A ASTN2 LIN28B TMEM150A SRSF12 PSIP1 MAT2B CNNM3 CDC37 RNF19A MYH11 SNX14 AAMP GANC MARCKSL1 E2F1 NRP2 NOP14 MICU2 SACM1L NAA30 PLA2R1 NUP35 PDE4B NSD1 FA2H CRIP2 SEC24D ASTN1 TATDN3 HIF1AN ITCH OTUD6B GRM7 FLT4 DFFA FLOT1 C8G POGLUT1 DYNLT3 GRIN2B SLC16A3 DAAM2 ALDH3A2 GABRG3 TSPAN17 RNF175 FAF1 ZMAT4 AMBP DCAF13 ANKRD22 SLC25A35 KIAA1143 MADD PTPRU LOX NEFM NRDC ATAD3A MAPK11 RS1 STX5 GSTZ1 NEUROG1 ERAL1 RGS16 SRSF1 GSDME RAB11B MICU3 WIPI2 ASCL1 COL28A1 AP1S2 FKBP10 HECW1 DUSP5 PROKR2 SERPINE2 FABP1 DDX39A UGCG H2AC21 GALNT1 RFWD3 NQO2 DNAJC30 SLC28A3 PLCL2 TRIM55 TMEM255A ATP2A2 SBK1 WSB1 WASF2 NEDD9 PPP2R3C GP9 CABP1 SYT1 HSPA8 TAF13 PPCDC EIF4EBP3 SAFB HPS5 PM20D1 KCNJ15 TEX2 PPP2R5B ULK3 FASTKD1 ELFN2 OSCP1 ADAT3 KAZALD1 FN1 TUSC2 SDR16C5 EIF3E GXYLT1 HACE1 KCNIP3 BRI3BP TMLHE PRDM8 HSCB NSUN6 GPR61 LRRC59 GNMT CCDC124 CDCA4 NT5C1A OLIG2 CPT1A PROX1 ZUP1 UBC ANAPC4 COX6B1 NFU1 TYRO3 ANKRD39 MAPRE1 SSBP2 IDH3A SFXN2 LAMP2 KYAT3 ASPDH TUBA1C TFRC FAM20A MIA2 NUCLEOLIN DAO ANXA6 CLDN15 ATCAY KCTD12 ANKRD6 TELO2 ESPL1 ARPC4 GOLGA7B FTO COX16 DGAT2 RIPPLY2 GAP43 PARP1 RAB27A MKRN1 USP22 KCTD4 MYO7A HGSNAT DNAJB1 TXN2 PRKRIP1 KCNC1 PTPRG SPART DCLRE1A SLC27A6 RBMX IL1R2 PCDH8 CENPT LTA4H KMT5A TUBD1 GPR139 SLC35E3 MED26 SLC7A10 MATN3 PCTP ST8SIA5 UHRF2 MAP2K1 NR4A1 CIPC ZFR DDX23 DIXDC1 PACSIN3 TAFA2 LRIT3 SYN2 NRROS ZFC3H1 CIMAP1A ANGPTL1 PLD3 FOXA2 MCAM FAIM2 LEFTY2 P4HA2 NFATC2IP CDH26 EHD4 LRRC15 CERT1 GK DCPS SPEF2 CRMP1 MKKS SMU1 A3GALT2 MANEAL ARHGAP42 LPCAT3 ATF2 TMEM106B BRMS1L DCK ZNF704 RIN3 LMX1A ATAD1 CALB2 CAMK2N2 HERC1 NUBP2 DOCK7 PLCD1 TNS2 PIGF RBPMS MRPS11 CD59 FBXO43 TAX1BP3 ANXA11 MRPS18B FAM162A FAAH JMJD7 NSMCE4A RPA1 ATOH8 PPIL6 SLC25A17 FAM168B NCOA5 RELN SOBP ADIPOR1 GLRX TAF15 SNX19 PHAX ZNF608 ACOX3 FUBP1 VASH1 FKBP14 XDH KCNIP1 CDKN2D PRPF39 RRAS THAP12 NDEL1 SLC35F4 JUN TUBGCP4 HCFC1 ADAP1 PTP4A1 PANX1 TMEM94 SMAP2 HPX DRG2 PTK6 PSMG1 SERPINF1 MTR COPS9 RBM8A ECE2 ITGA9 TOP1 HAVCR1 ZFYVE9 MYH10 FAM171A2 CCNG2 LCAT TAPT1 ORAI1 CTH NOB1 PPFIA3 GPR137 CEP72 FBXO11 NME3 SEMA7A SLA2 FAM43B GINS2 PCBD1 HABP2 PARL SUCLA2 KRT18 GLIPR2 IQSEC3 SLC47A1 ZFHX4 ADAMTS20 CRY2 MRPS22 FKBP3 TRIP11 SQSTM1 ZFAND5 L3MBTL1 HENMT1 PAPSS1 GATB EFEMP2 DDX5 CDO1 LAMB1 FAM124A PLP1 COQ8B TTC28 KDM8 RAB9B MPHOSPH6 GPR26 GRID2 NRSN1 TAL1 SLC25A15 CAPZA2 DNAJB5 SLC46A2 SNU13 CTSE SYT9 EML6 MPV17L2 ADAT1 FGL1 FNBP4 ORC5 TBCB CBX1 CNOT6L TTC34 PRUNE2 GPT2 MAPRE3 BMF GCA CFL2 YRDC ADAMTS6 DGCR8 PDGFB GLO1 TTLL1 FARP2 SLC34A1 SESN1 RNF213 SPAG7 GPM6B TXNDC5 VAT1 TAF6L ACTA2 LMF1 UQCR10 HAUS5 TJP1 SNRNP200 ABRAXAS2 TUBB PNPLA7 EP400 DYNC1H1 BRCA2 CRABP1 SIRAL1 PRKG2 FASTKD2 ORC4 ANKLE1 DCST1 EFTUD2 SHMT2 GNS VWA5B1 SRSF11 COL15A1 SDF2 NGDN ATR SLC2A9 ANO1 DEDD SLC9A7 CTRL LEF1 TAC1 TANC2 LAP3 SLC50A1 LIN7B NR0B1 ZDHHC3 CNTNAP5 TPM4 TMEM9 CDH8 BMS1 PAPOLG BICC1 JMJD4 ZNF622 HTR3B MED21 DDT PEX11A UBR7 PTPDC1 CYBRD1 HNRNPD AGPAT3 NELFA FANCE KATNA1 COLQ CARD10 BTD RGL2 RAD1 TMEM183A CSMD1 SAE1 MSTO1 ELOB CFP TCTN1 FILIP1 MINAR1 CCDC3 FDFT1 HSD17B4 PREPL GRIK3 SPECC1 GJA3 DENND6B MAPK8IP3 YME1L1 EIF2S3 KLHL40 CDC7 MNT POLM SLC44A1 DUS1L SHROOM2 CNGB3 NUDT17 ATP6V0A1 ZNF687 KCNK6 SDHB IRX6 TMEM108 TMEM126A CWC27 DNAAF5 OLFM3 TSC1 C1QL1 ACYP1 JUNB EMID1 RABGGTB KLF2 ZNF644 COMMD10 BHLHE23 CRYGN HASPIN TRA2A CYB5R3 SYCE2 PRMT2 HDAC1 KRT8 PIK3R3 TMEM198 NPHS1 MTCP1 CCNI NAXE CAPN5 CBS SLC6A17 TMEM169 TTC39A VDAC3 TENT5D BHLHE22 GPR155 LTBP2 ETNK1 LRRC39 DNAJB6 RETSAT PRKAG2 RFESD NKRF TPST1 MTPAP EIF1AX POU3F1 SIAH2 C1QTNF7 RGS12 SURF1 MON1B WDR54 STRC AKT2 NOD2 CPAMD8 UGT2A2 DNAJC28 DPP10 DDI2 KCTD10 PRDM2 TUBA4A TLCD3B CHFR ZMYM4 HAPLN2 HLF ZNF366 TBC1D25 FSTL1 AGMAT HCN2 PES1 NKIRAS2 CPLX3 FHL1 TMED9 EHD1 JPH2 EAF1 MTX1 FNBP1 PLAAT1 KDM5B TRIP6 EDAR SLC39A9 FGF12 GPM6A TARS1 ADAT2 BICD2 FAM43A ERGIC2 SCARB1 MYL6 ICE2 FOSL2 SIVA1 CORO2B DTX3 TMBIM6 GLYCTK JADE1 GPR12 CAPN3 OCIAD1 ITGA8 EXOSC2 BNIP1 PFKFB4 CLEC11A RBM15 BCL7B CUTC CHMP6 PDC SCN8A CIP2A AOX1 CGNL1 SLC20A1 PARK7 MRPL21 NTRK3 ZP3 RAB10 VSTM2L ALG3 UROC1 ARRDC3 GNB3 TFPI PTCD1 FAM110B GFAP RNASEH1 PRKD1 KLHDC2 TMEM120A SLC23A1 GTF2IRD2 ZBTB26 TCP11L1 ZDHHC18 ZNF106 ALDOC RNF186 PDCL RSAD2 AADAT DRD4 OLFML3 PPA1 HAGHL SUGP1 FOLR1 VRK1 DAZAP2 PLCXD3 FIG4 CCDC9 ADSS2 MAL2 CHMP5 ARHGAP32 RCOR1 LIMK2 NHERF2 ADCY8 ZHX1 PRPSAP1 EPB41 CHMP1B MSI1 SUOX ZFYVE16 APOB GALNT9 SCAMP2 TRMT10B COX17 EPHX4 IFI30 GDAP1 SAMD1 VASH2 TMTC3 TANGO6 APOA4 TPR GLMN MAP3K12 ACP6 ARSK NOCT LGI2 RBM39 HDHD3 GPR180 MTBP MANBAL EGR2 DEDD2 PLSCR1 PHF6 CBX7 XK HMMR ATXN7L3 RGR ARL2BP EPB41L1 WDR76 HYAL3 DYNLT2B P3H4 REEP5 CD48 PHB1 PPIC TRAPPC1 SLC13A5 PHTF1 NDUFAF3 CELSR2 DECR1 UNCX SYCP3 RASSF8 IVD MFSD1 CFHR4 RSRC1 MYH4 PTH2 IL10 DYNC2LI1 SLC22A16 BZW1 RAB3IL1 EMB CYP1B1 FGF23 ME2 IMP3 MCM10 KCND2 USP3 RCN2 RHD FDXACB1 PRKDC FXYD6 ROBO1

Column: pnas.2000278117.sd01.xlsx-Supplementary_Table_4-Unnamed_1
Genes (5): BMAL1 PER2 NPAS2 PER3 CRY2

Column: pnas.2000278117.sd01.xlsx-Supplementary_Table_6-Unnamed_7
Genes (335): IQSEC3 NPAS4 MYADML2 CCP110 RSPH1 OCLN ATP6V0B FOXR2 RERGL FBXO40 TNMD DCK SLC32A1 PITPNC1 RD3 BUB1 GRIN3A CDH1 CDC45 QTMAN PFKM LPAR6 KLF5 SEC14L1 RBP7 DEPDC5 PRMT2 PLXDC2 PGAP2 E2F6 EDN3 TMEM63A BCAS2 TYMS TOX4 VASH2 TPX2 KRT5 YTHDF3 ZPLD1 PTGDR2 CTSC MATN4 ALDH3B1 ENPP3 HOXC5 WDR49 CBL CLIC5 PDE6H CFL2 CCDC88A MXRA8 CDK10 CYLD BNIPL RIPK3 LRWD1 TRPC4 AGR3 JDP2 MMP9 SMPD3 SFT2D2 SLC5A8 TMEM150A OBSCN EYA2 RPTOR LAMA3 KIF23 PLEC ADGRF3 CASP1 PFN2 TOP1 IDS HCK CLEC3B PPP1R13B TSPAN5 KCNJ1 DCST1 MYB LRRC15 SYTL2 PKD1 SLC10A4 PRRG2 B3GNT2 ANXA13 MSC DNAJC16 EPHB3 OGN HSDL1 COX6B1 STARD10 MGAT4C CAPG GPA33 ERBB3 ARHGAP20 PARP14 PTPN7 DDX19A ARSB CPLX4 EXD1 USO1 ANGPTL5 DSP TP53BP2 SPDL1 PHLDB2 ITPKA TRIM55 TGM5 SLC16A12 ACOT2 TNNI3K INPP4B THSD4 CAMSAP2 MYOF FTCD CLDN7 PIM1 ITGB4 BMP3 ARPC1A PCCA CEP170B MMP2 AFTPH GALM PARP9 LAMB1 PTPRH WDFY2 FOSB SH2D5 TMEM165 CEP57 PRR15 LZTS1 PGLYRP2 TMEM236 THOP1 EMP2 GJA3 ACOT7 MCM8 MPRIP VAMP1 ALOX5 PHOX2A COMMD7 KLHL38 LIG1 NCAPG ZC3H12A GDNF COL9A3 BACE2 ASPM IGFBP5 PDE9A SQLE CAT MRE11 ANO9 IGSF9B LINGO1 NHERF1 LTB4R SPAM1 PKP2 AHNAK PDIK1L TACSTD2 CDC42SE1 MCM5 PRDM14 ABCC5 VPS45 SLC6A18 SPAG9 CAPN5 FERMT1 MPDU1 CPTP AMBP RPGR CASP6 LMO4 MFN1 HOXA1 MAP7 SLC5A10 RGL1 MKI67 PIK3R5 TPO ENTPD5 CDIPT CTSO SLC8B1 TAPBPL PITPNA CNDP2 TDP2 FLNC PHC1 MTHFD1L MICALL2 CSPG4 TBCCD1 FAM107B AKR1B1 SIX2 GPR34 NAMPT TGS1 H1-5 TBX19 CD84 REN TSPAN8 LRRC32 GRHL3 RPE65 CISH ATP13A2 ALAS2 SLC8A1 RGS12 CLEC3A TGM1 PSMA6 PRPH2 LRCH3 TOP2A PPP2R3A ST14 TOX3 GALNT6 FLVCR2 ZEB2 CSF2RB PSMB7 ALKAL2 CIDEC DTX3 FBLN1 EMILIN1 PSMC3IP ADORA1 KATNB1 CAPN1 SERPINE3 KCNS3 ATP8B1 CENPU NEK10 SLC13A2 HOXC4 STK33 CXCR2 PARG CDC6 RHPN1 GAL3ST1 NPTX2 NGEF SLC41A2 PAX5 KYNU BDH2 NUP133 APBA1 FRRS1 GPX4 ANO1 SP7 RSAD2 ZBTB1 ADM2 CACNA1S EHD4 MAPKBP1 PTGR1 TRAF3IP2 CFHR2 GINS2 LMOD3 FKBP9 CFAP44 SEMA3F KCTD6 CRACR2A NXPE3 ZFP36L2 ASB15 STRA6 PTGS1 MCRIP1 BIRC5 LGSN BCL6 ATCAY EGF DUOXA2 BIN2 ALX1 GXYLT1 VIM PLCB2 RELB ZSWIM7 TAF13 TMEM115 CLCF1 SLC4A2 CLDN15 RACGAP1 CDK1 CRYGN SRPK3 SLC25A38 ASAP2 NGFR HYKK PDX1 VPS13B

Column: pnas.2000278117.sd01.xlsx-Supplementary_Table_7-Table_S7_Primer_sequences_used_in_the_qPCR
Genes (10): PER2 TNFSF13B IL1R2 NPAS2 BMAL1 CRY2 IL6 PER3 RPL7 IL10
